Paper: PMC12586030
Source: Rummagene, which extracts columns of genes from supplementary tables. Genes are given as human symbols even where the study used another organism, and not in the table's order.

Column: Table1.xlsx-diff_gene_deseq2_pvalue-Supplementary_Table_S1_Differentially_expressed_genes_identified_using_DESeq2_for_Subtype_A_vs_B
Genes (249): CCER2, DCDC2B, TRPV6, C9orf152, CCDC190, AZGP1, SLC6A7, SPINK9, CRISP2, OXCT2, MYL7, CLEC17A, PPP1R1B, FRMD7, FCRL1, IL11, SLITRK1, RAB26, C6orf58, CFAP54, CRACR2A, JCHAIN, FOXA3, MGAM2, CCL13, KLK1, GJB1, PRR15L, TNFRSF17, STOML3, POU2AF1, RIIAD1, MZB1, ZG16B, NXPE2, DDC, CRYBB2, CCL15, B3GALT5, TAS1R3, GALNT5, LMAN1L, KERA, TBX10, EDN2, SPDEF, OOEP, LRTM1, TMC4, MSLN, SLC32A1, SIX2, CHST6, CXCL8, LPO, FAM180B, PLA2G10, CHRM3, CAPN9, GABRP, CPA5, MUC19, KLHDC7A, PPP1R14D, ERN2, SCGB3A1, CIB3, ARFGEF3, SYT13, FAM3D, GABRG3, CCL28, CCL17, KRTAP9-8, IL6, SLC44A4, SALL3, FAM240A, MC4R, TNFRSF13C, TMC5, VTCN1, GLYATL2, C17orf107, ATP2C2, IL20, FCRL5, SMIM22, CD79A, SPAG4, CR2, XBP1, LYG2, CLVS2, CCDC160, RND1, FBN3, DPEP1, EAF2, SHANK2, NLRP11, CPNE5, MMP7, SLC15A2, CHST4, TNN, SCGB2A2, FOLR1, GCNT3, LBP, LTF, HMGCS2, MIXL1, LOC107985729, SCGB3A2, ZP4, NWD1, GAL3ST2, ENTPD8, HEPACAM2, KRT36, IL13, FIGLA, CLDN3, SLC9C1, FAM177B, RS1, KRT3, AGR3, SLC13A2, TERT, CYP3A5, UPK1A, TRPA1, MTUS2, SLC9A2, FGFBP2, PPY, ASCL5, CCL11, CLDN22, CPLX3, BTNL8, SACK1E, KRTAP4-8, TOX3, CSMD3, MUC4, GPR179, LBHD2, UCP1, DACH2, CD177, WFDC2, TXNDC5, SCGB1D2, GPRC5D, RBM46, MMP13, MUC16, B3GNT6, P2RX2, OR7D2, CRISP3, ST6GALNAC1, FCER2, CHRM1, CSF3, CHD5, LRRC26, SERPINA9, CCL20, TTC6, TPTE2, CREB3L1, CHST9, EN1, DERL3, ACOXL, SGCZ, IL17F, SLC10A4, KRT84, TBX5, TRIML1, NXPE4, CGREF1, TSHR, DUOXA2, FBXO16, MUC7, IGLL5, CRACR2B, PRH2, ADAMTS18, TCN1, BHLHA15, IL36A, FDCSP, BCAS1, CLDN10, TFF3, FOXA1, OR1J2, AGR2, CLEC19A, PROM1, PCDH10, AVPR1B, GSG1L, TSPAN1, LCE3B, EGR1, PAX5, RFPL4A, TF, CRYBA4, CBLN1, UGT1A7, SULT1A4, FAM216B, PNOC, NPBWR1, FOS, ERBB4, AGXT, DMBT1, PRR4, SLC22A16, SCGB2A1, CD19, RNF183, SRMS, PLEKHS1, ITIH6, AMER2, AMY1B, RYR2, FCRL2, EPHA5, LRRN4, GALR1, KRTAP9-4, GRIA2, GLYATL1, SMPDL3B, ALB, ANKRD34C, PIGR
